Paper: PMC10319848
Source: Rummagene, which extracts columns of genes from supplementary tables. Genes are given as human symbols even where the study used another organism, and not in the table's order.

Column: mmc1.pdf-3-HEYL
Caption: used to isolate single cells and eliminate contaminating cell debris, doublets, and dead cells (**Figures S1**)  Document S1. Figures S1–S12 and Tables S1–S5
Genes (34): DCLK1, COL4A2, MMP14, CSPG4, SFRP1, EMILIN1, SPARC, NES, VSTM4, TPM2, MYL9, CCN2, NR2F1, GSN, DPYSL3, NGFR, COL4A1, INHBA, DHRS3, TNC, ATP1A2, ISLR, FRZB, FSTL1, LFNG, LPAR1, APOE, DAAM2, GPC3, AEBP1, TIMP1, LTBP1, TGFBI, ATF3

Column: mmc1.pdf-3-SOX8
Caption: used to isolate single cells and eliminate contaminating cell debris, doublets, and dead cells (**Figures S1**)  Document S1. Figures S1–S12 and Tables S1–S5
Genes (30): FRZB, IER3, MAP1B, KIF1A, ATF3, GAP43, DAAM2, NCALD, GSN, LPAR1, SFRP1, TUBB3, CCN2, NES, NGFR, TNC, APOE, CD9, SPARC, LFNG, DCLK1, COL4A1, OLIG1, TUBB2B, S100B, ATP1A2, PTPRZ1, NR2F1, SOX10, ADGRB1

Column: mmc1.pdf-3-FOXS1
Caption: used to isolate single cells and eliminate contaminating cell debris, doublets, and dead cells (**Figures S1**)  Document S1. Figures S1–S12 and Tables S1–S5
Genes (30): CCN4, RUNX1, HEYL, ISLR, PLAUR, LPAR1, TGFBI, IER3, AEBP1, SPARC, NGF, CCN2, TNFAIP2, TIMP1, COL4A2, CSPG4, ISG15, MMP14, LTBP1, NES, ITGB3, COL4A1, TNC, EMILIN1, FSTL1, INHBA, ATF3, GGT5, IFITM3, MYL9

Column: mmc1.pdf-3-PRRX2
Caption: used to isolate single cells and eliminate contaminating cell debris, doublets, and dead cells (**Figures S1**)  Document S1. Figures S1–S12 and Tables S1–S5
Genes (31): IFITM3, IER3, DPYSL3, LPAR1, CCN4, RUNX1, CSPG4, FRZB, TIMP1, NR2F1, FSTL1, TGFBI, CNN2, AEBP1, INHBA, SFRP1, STC2, SPARC, DCLK1, CSRP2, MMP14, EMILIN1, COL4A1, MYL9, GSN, ISLR, TPM2, ATF3, CCN2, COL4A2, TNC
